Paper: PMC8799717
Gene lists read by software from the paper's tables and supplementary files (Rummagene). Names were converted to human gene symbols, whatever the organism studied; row order is not kept.

Column: 41420_2022_833_MOESM2_ESM.docx-0-DiscoveRx_Gene_Symbol
Caption: profiled it against a broad panel of 468 kinases using KINOMEscan technology (DiscoverX, USA) [**1**]  Supplemental Table S1
Genes (359): KIT, GRK7, NUAK2, FGFR2, TEC, MAP3K9, CSNK2A2, MAP3K13, RIPK4, ULK2, CSNK1E, LATS1, ITK, FLT4, MAP4K2, IKBKB, TYRO3, CDK11A, EPHB4, AKT2, TGFBR2, MAPK15, MARK2, PIM3, MAPK7, RIOK3, COQ8B, MAP3K3, LTK, HIPK3, NEK11, DDR1, PRKD1, MAPKAPK5, CHEK1, PIM2, CAMKK2, EPHA8, AXL, STK10, CDK14, BTK, EPHA6, CSNK1G3, MAPK8, FGFR1, TAOK3, IRAK3, CDK18, GSK3A, MAPK1, PLK4, PIP4K2B, STK33, TIE1, HASPIN, STK32B, PIK3C2B, BRSK1, ABL2, WNK4, STK17B, MYLK, CDKL3, DYRK2, CILK1, ACVR2B, PKMYT1, EPHB2, PKN1, SRC, CDC42BPG, GAK, AURKB, SRPK1, NTRK1, STK3, FER, MET, PIP4K2C, HCK, PAK1, MAP3K11, EPHA2, TXK, GRK2, SGK1, MARK3, AAK1, CASK, NIM1K, MAP3K4, EPHB6, GRK4, DAPK1, CSNK1A1L, NEK7, ERBB2, PAK5, PTK6, DYRK1A, FRK, STK24, MARK4, PRKCH, RIPK1, MTOR, AURKC, PIK3C2G, FYN, SNRK, ULK3, EPHA4, TLK1, CSF1R, HIPK4, CAMK2A, CDK9, ALK, PRKG1, STK32C, TTK, CDC42BPB, DCLK2, ACVRL1, ACVR1B, NEK6, PIK3C3, BRSK2, CDKL1, TSSK1B, IRAK1, SYK, DYRK1B, MAP2K3, PHKG1, MAP3K20, MUSK, MAP2K1, NEK10, IRAK4, BMPR1B, DDR2, SGK2, GRK3, MAP2K5, BUB1, MAST1, MAP3K10, ACVR1, PDGFRA, MST1, MST1R, CDK7, TNIK, STK26, MAPK9, PRKCI, STK32A, ROCK1, EPHB1, MAPKAPK2, RPS6KB1, IGF1R, PI4KB, WEE1, MATK, NEK4, STK39, FGR, LATS2, PHKG2, KDR, STK16, MAP3K15, SRMS, CLK3, MAP3K6, TSSK3, ULK1, PLK2, MAP2K2, TRPM6, RIOK1, CDC42BPA, STK38L, LYN, ROS1, CAMKK1, NEK5, BRAF, MAP3K19, CSNK1A1, PIK3CG, CLK2, SLK, PAK2, SIK3, EPHB3, BMPR1A, LIMK1, PRKCD, MAPK3, FLT3, AURKA, NEK9, CDK17, PRKCE, TAOK1, CDK4, NTRK2, PRKD3, CSNK2A1, HIPK2, EGFR, FES, RIOK2, BLK, DSTYK, ROCK2, MAP3K2, PLK3, STK36, CDK15, PIP5K1C, COQ8A, TNNI3K, CHEK2, TBK1, WNK3, EIF2AK2, PRKD2, PKN2, CHUK, STK25, BMP2K, MKNK2, RIPK2, CDK2, AKT3, AKT1, ACVR2A, TESK1, CDK8, MERTK, TAOK2, GSK3B, PAK6, CSNK1G1, DAPK2, CDKL5, EPHA1, CDK11B, MAP4K4, CSK, CSNK1G2, EPHA5, IKBKE, STK35, FGFR4, MYLK4, MAP3K1, STK11, FLT1, MAPK10, PRKG2, EIF2AK1, MAP4K1, OSR1, SBK1, LRRK2, CDK3, EPHA3, ZAP70, PAK4, CDKL2, MAP4K3, MAP4K5, TLK2, TNK2, CAMK1, CIT, CAMK1D, STK17A, DAPK3, TEK, CAMK2D, MAP3K5, PIKFYVE, PAK3, CDK5, CLK1, TGFBR1, CSNK1D, SRPK3, PRKX, MINK1, MKNK1, PIP5K1A, MAP2K6, CDK13, MYO3A, WNK1, BMPR2, MYLK2, PDPK1, MELK, PDGFRB, CAMK2G, RAF1, NLK, BMX, INSR, CDK16, MAP2K4, ERBB4, DMPK, LIMK2, LCK, NEK2, MARK1, ERBB3, GRK1, PTK2, MYO3B, NEK1, NUAK1, NEK3, ANKK1, RET, PIK3CB, MAK, VRK2, PIK3CA, ERN1, CLK4, PRKCQ, FGFR3, PIM1, CAMK1G, DCLK1, INSRR, PTK2B, PIK3CD, PLK1, NTRK3, WEE2, SGK3, SRPK2, CAMK4, EPHA7, HIPK1, MAP2K7, HUNK, DCLK3, CAMK2B, WNK2, SIK2, TNK1

Column: 41420_2022_833_MOESM2_ESM.docx-0-Entrez_Gene_Symbol
Caption: profiled it against a broad panel of 468 kinases using KINOMEscan technology (DiscoverX, USA) [**1**]  Supplemental Table S1
Genes (389): NTRK2, RIOK3, GRK2, RET, CSK, LTK, STK38L, PLK3, KDR, CDC42BPG, MYLK, MAP4K3, ROCK1, ABL2, CDK3, ANKK1, PRKCI, MAPK15, IRAK1, MAP4K1, MARK4, CDKL1, ACVR1B, CDKL5, TGFBR1, ERBB3, SGK3, MAP4K2, MAPK11, TEC, LYN, EPHA1, CHUK, ERN1, ACVRL1, NEK6, PRKD3, RAF1, CSNK1G3, CILK1, EPHA8, MAPK10, CDK13, RIPK1, MAP3K10, EPHB1, SRC, ULK1, PKMYT1, TAOK3, MAP3K11, MAPKAPK5, TBK1, IRAK4, GRK7, DCLK2, PRKG1, PIK3CA, CSNK1G1, FER, CDK4, PIK3C2B, NEK2, AKT2, ULK2, LIMK1, HIPK4, MAP4K5, TXK, EPHB3, CAMK2A, BRAF, CAMK4, TIE1, RIPK4, MAPK14, CSNK1A1, CDK17, PRKCH, RPS6KA6, VRK2, WNK2, PIK3CG, MAPK8, EPHB4, PHKG1, NEK3, AKT1, HASPIN, CSNK1G2, HIPK1, LATS2, PIP5K1C, DYRK1B, MAP2K4, STK33, CAMK1D, CDK18, MAP3K12, AAK1, PRKAA1, ITK, STK32A, WEE2, CDKL2, LATS1, PIK3C3, PRKD2, DAPK1, MAPK4, TNIK, MAP2K3, SRPK1, LCK, PRKCD, SRPK3, RPS6KA1, NEK9, BTK, MAP2K2, STK3, MARK2, MAPK12, TYK2, PRKACA, MAP3K2, IGF1R, STK35, MAPK7, RIOK1, PRKCQ, MELK, PKN2, CDK15, CAMK1G, HIPK3, STK24, STK36, TAOK1, MYLK3, RPS6KA5, NUAK1, LIMK2, RIOK2, GSK3B, MAP3K6, MYLK2, SYK, AURKB, SIK2, STK26, MAP3K7, CDK9, MYO3B, STK32B, PTK2, COQ8B, FLT1, CDK7, MAPKAPK2, EPHA5, MAP3K4, EPHA4, INSRR, DCLK1, MAST1, CSNK2A1, EPHA2, MAPK9, MAPK13, CLK1, STK17B, FGR, EPHB6, EIF2AK2, INSR, EPHA3, NEK1, NTRK3, CSNK1E, HIPK2, AURKA, IKBKE, PIP5K1A, STK25, TSSK1B, ULK3, CSNK1A1L, CDC42BPB, PIM3, PI4KB, CDK8, BMP2K, SBK1, COQ8A, CAMKK1, STK11, TRPM6, MAP2K6, CDK19, MAP4K4, MAP3K1, TTK, ERBB4, STK38, CLK2, EIF2AK4, BMX, GRK1, SGK1, STK17A, MKNK2, DMPK, NEK5, DCLK3, PAK3, CSNK1D, GAK, MAP3K3, CDK11B, ACVR2B, RPS6KA3, CDC42BPA, PRKCE, TSSK3, NEK10, JAK2, NEK4, SRPK2, NEK7, FGFR1, BUB1, PTK6, TLK2, FYN, TAOK2, ACVR1, IRAK3, MAP3K13, MATK, PAK2, STK4, MAPK1, ABL1, CASK, GRK3, FRK, STK32C, FGFR2, PIM1, CLK3, CLK4, PRKAA2, STK39, MAPK6, WNK3, DYRK1A, ZAP70, CHEK1, PDGFRB, DYRK2, TESK1, FGFR3, DAPK2, FLT4, PRP4K, PDPK1, EPHB2, ALK, PNCK, CIT, BRSK1, MET, EPHA6, CDKL3, WNK1, RPS6KA2, AXL, PLK1, FES, RPS6KA4, EGFR, MAP3K19, ACVR2A, MUSK, MAPK3, CDK11A, CHEK2, SNRK, PKN1, TEK, PAK6, MERTK, MAP3K5, MST1R, PDGFRA, PAK1, CAMK2D, MYLK4, CDK2, HCK, MARK3, TYRO3, PIM2, PLK4, ROS1, AURKC, DSTYK, NLK, EPHA7, LRRK2, MKNK1, MAP2K1, CDK14, ERBB2, MAP3K20, WEE1, MINK1, NEK11, TNK1, PIP4K2B, DDR1, PAK5, ROCK2, FGFR4, GSK3A, DDR2, WNK4, PIKFYVE, EIF2AK1, BMPR1A, SIK1, HUNK, TLK1, IKBKB, TNK2, MAP3K15, PLK2, DAPK3, CSNK2A2, PIK3C2G, PHKG2, RPS6KB1, TGFBR2, PTK2B, NUAK2, YES1, MAK, STK10, MAP3K9, BRSK2, PAK4, SGK2, AKT3, MTOR, KIT, STK16, PIP4K2C, SLK, BMPR2, JAK1, TNNI3K, MAP3K14, MAP2K5, CAMK2B, MARK1, CDK16, PRKX, CAMK2G, MAP2K7, CDK5, BMPR1B, GRK4, PRKG2, PRKD1, CAMK1, PIK3CB, PRKACB, RIPK2, CAMKK2, CSF1R, MYO3A, NTRK1, BLK, SRMS, OXSR1, FLT3, JAK3, PIK3CD
